Paper: PMC13154261
Source: Rummagene, which extracts columns of genes from supplementary tables. Genes are given as human symbols even where the study used another organism, and not in the table's order.

Column: CG-26-6-653_SD1.pdf-0-ICI
Genes (34): TNFRSF14, TIGIT, CD274, CD276, IDO1, HHLA2, CD200R1, KIR3DL1, CD244, TNFSF9, CD70, TNFRSF8, TMIGD2, LAG3, BTLA, CD40LG, CD200, TNFSF14, CD27, ICOS, TNFSF15, CD28, CTLA4, BTNL2, CD86, ADORA2A, TNFSF4, TNFRSF4, CD40, CD48, CD160, LGALS9, TNFRSF25, IDO2
